Paper: PMC9549667
Gene lists read by software from the paper's tables and supplementary files (Rummagene). Names were converted to human gene symbols, whatever the organism studied; row order is not kept.

Column: 13643_2022_Article_2088.nxml--Autoantibody
Caption: to a small number of studies for hierarchical analysis, summary curves were avoided for HER**2**  Pooled estimates of autoantibodiesP53MUC1HER2HSP60P16Cyclin B1c-Myc
Genes (6): CDKN2A, MUC1, ERBB2, TP53, HSPD1, MYC
